Paper: PMC12839143
Gene lists read by software from the paper's tables and supplementary files (Rummagene). Names were converted to human gene symbols, whatever the organism studied; row order is not kept.

Column: cells-15-00132.nxml-Table_3-Genes
Genes (6): CCNB2, CDC7, CDKN2B, RAD51, SHC1, TFDP1
